Source: Rummagene, which extracts columns of genes from supplementary tables. Genes are given as human symbols even where the study used another organism, and not in the table's order.

Genes (10): KLRB1, SIGLEC7, CD4, KIT, IL3RA, CXCR4, CD69, KLRD1, CD38, CD8A
Column: ncomms9109.nxml--Receptors
Caption: they both lacked expression of CD161, CD45RA, p75/AIRM1 (Siglec-7), CCR5, CCR4 and CD85j (LIR1-NFAT). (**Table 1**)  Comprison of surface marker expression on CD34+ cells in peripheral and umbilical cord bloodDNAMCXCR4CD69CD94CD117CD38CDw328CD161HLA-DRCD8CD4CD11cCD123

Paper: PMC4600731
